Paper: PMC7845059 (part 1 of 2)
Source: Rummagene, which extracts columns of genes from supplementary tables. Genes are given as human symbols even where the study used another organism, and not in the table's order.

Column: RTH2-5-55-s006.xlsx-Table_S4-Unnamed_2
Caption: releasate proteins from 10 of 10 dogs, 650 were classified as CAPS proteins (Table **S4**)  Table S4  Click here for additional data file
Genes (564): AARS1, ABHD14B, ABRACL, ACAP1, ACHE, ACO1, ACO2, ACTR1A, ADA, ADAM10, ADK, ADSL, AFM, AGT, AHCY, AHSA1, AHSG, AK1, AKR1A1, AKR1B1, AKT3, ALAD, ALB, ALDH16A1, ALDH6A1, ALDH9A1, ALDOA, ALDOC, AMBP, ANGPT1, ANO6, ANXA11, ANXA5, AP1B1, AP1G1, AP2A2, AP2M1, APOA1, APOA4, APOH, APRT, AQP1, ARCN1, ARF3, ARF4, ARHGAP1, ARHGAP18, ARHGDIB, ARPC5, ARRB1, ATG3, ATIC, ATP6V1A, ATP6V1B2, B2M, BAX, BIN1, BIN2, BLVRB, BSG, BTK, BZW1, C5, C8B, CA1, CA2, CAB39, CAB39L, CACYBP, CAD, CALU, CAMK1, CAND1, CAP1, CAPG, CAPN1, CAPN5, CAPNS1, CAPZA1, CAPZA2, CASP3, CASP6, CCT2, CCT3, CCT6B, CCT8, CD109, CD226, CD38, CD44, CD63, CD84, CD9, CDC37, CDC42, CDK5, CFB, CFI, CFL1, CHMP1A, CHMP3, CHMP4B, CKAP5, CLEC3B, CLIC1, CLINT1, CLU, CMPK1, CNN2, CNP, COPA, COPG1, COPG2, COPS2, COPS5, COPS7B, CORO1A, CORO1C, COTL1, CP, CPNE1, CPNE3, CPPED1, CRK, CRKL, CRLF3, CSE1L, CSK, CTSB, CTSC, CTSD, CTSZ, CYFIP1, DAPP1, DARS1, DBNL, DCTN2, DCTN5, DCUN1D1, DDHD2, DDX1, DDX3X, DLGAP4, DNM2, DOK2, DOK3, DPP3, DPP7, DYNLL2, ECM1, ECPAS, EEF1B2, EEF1G, EFEMP1, EFHD1, EFHD2, EFNB1, EGF, EHBP1L1, EHD1, EHD2, EHD3, EHD4, EIF2S1, EIF2S2, EIF2S3, EIF3A, EIF3D, EIF3E, EIF3K, EIF4A1, EIF4E, EIF4G1, EIF4H, EIF5, EIF5A, EIF5B, EMILIN1, EML2, ENPP5, ENTPD6, EPDR1, ESAM, ESD, EZR, F11R, F13B, F2RL3, F5, FAM3C, FARSB, FASN, FBLN1, FERMT2, FERMT3, FES, FETUB, FGA, FGB, FGD3, FGF1, FGG, FHL1, FHOD1, FKBP1A, FKBP4, FLII, FLNA, FN1, FN3KRP, FRMD4B, FUCA1, GABARAPL2, GALK2, GALNT2, GAMT, GANAB, GBA1, GC, GDI1, GDI2, GET3, GFUS, GLA, GLG1, GLO1, GLRX3, GMFG, GMPPB, GMPR, GMPR2, GNAI2, GNAQ, GNAS, GNB1, GNS, GP1BA, GP1BB, GP6, GPI, GPX3, GRAP2, GSN, GSR, GSS, GSTA4, GSTP1, GUCY1A1, GUCY1B1, GUSB, HARS1, HCLS1, HEXA, HEXB, HINT1, HNRNPAB, HNRNPK, HOOK3, HPRT1, HPSE, HPX, HSPA4, HSPA8, HSPD1, IDH1, IL34, ILK, IPO7, ITCH, ITGB1, ITGB3, ITIH2, KALRN, KIF2A, KNG1, KPNA4, KPNB1, LAMTOR3, LANCL1, LCP1, LCP2, LDHB, LIMS1, LMAN2, LOXL3, LPP, LTA4H, LTBP1, LY6G6F, LYN, LYZ, MAP2K1, MAPK1, MAPK14, MAPRE1, MARCKS, MCTS1, MDH1, METAP2, MFAP4, MGAT1, MICAL1, MMRN1, MMS19, MOB1B, MOB2, MS4A14, MSN, MTAP, MTM1, MTSS1, MYCT1, MYLK, NACA, NANS, NAP1L1, NAPA, NARS1, NBEAL2, NCK2, NCKAP1, NHERF1, NHLRC2, NIBAN2, NID1, NME1, NME2, NPC2, NPEPPS, NRCAM, NRP1, NSFL1C, NUDC, NUTF2, OLA1, OSTF1, OXR1, PA2G4, PADI3, PAFAH1B1, PARVB, PCBP1, PCBP2, PDAP1, PDCD10, PDCD6, PDCD6IP, PDE5A, PDGFB, PDLIM1, PDLIM5, PEBP1, PECAM1, PEPD, PFDN2, PFKP, PGAM1, PGD, PGK1, PGLS, PGPEP1, PHPT1, PICALM, PIK3CB, PIN4, PIP4K2A, PITPNA, PKM, PLA2G7, PLCB3, PLCG2, PLEK, PLG, PLOD3, PLTP, PLXDC2, PLXNB3, PNP, PPBP, PPIB, PPIC, PPIL1, PPM1F, PPME1, PPP1CC, PPP1R2, PPP2CA, PPP2R2A, PPP3CA, PRDX1, PRDX3, PRKAA1, PRKACA, PRKAG1, PRKAR2A, PRKG1, PROS1, PRSS57, PSMA6, PSMA7, PSMB3, PSMB6, PSMC3, PSMC5, PSMD10, PSMD11, PSMD2, PSMD5, PSMD7, PSME1, PSME2, PSTPIP1, PTBP1, PTGES3, PTGR1, PTPN12, PTPN6, PTPRJ, PTS, PURA, PURB, PXK, PYGB, PYGL, RAB10, RAB11B, RAB14, RAB1A, RAB1B, RAB27A, RAB4A, RAB5C, RAB7A, RAC1, RALB, RAN, RANBP1, RAP1B, RAP1GAP2, RAP1GDS1, RAP2A, RASGRP2, RBKS, RBP4, RENBP, RGS10, RGS18, RGS6, RHOA, RILPL2, RNASE4, RNH1, RPS21, RPS27A, RRAS, RSU1, RUVBL1, SCP2, SCPEP1, SDCBP, SDF4, SEC31A, SELP, SEMA4B, SEPTIN6, SEPTIN7, SERPINA1, SERPINA4, SERPINC1, SERPIND1, SERPINE1, SERPINE2, SERPINF1, SERPINF2, SERPINI1, SGTA, SH3BGRL, SH3GLB1, SHMT1, SIAE, SIRT5, SLC16A3, SLC2A3, SLC44A1, SLC4A1, SND1, SNX9, SOD1, SOD2, SPR, SRC, SRGN, ST13, STAT3, STIP1, STK24, STK38, STK4, STMN1, STXBP2, STXBP3, SUGT1, SYK, SYNCRIP, SYTL4, TAGLN2, TAOK3, TBCB, TBCE, TGFB1, THBS1, THOP1, TIMP1, TIMP2, TIMP3, TJP2, TKT, TNFAIP8, TNIK, TOM1, TOM1L2, TPK1, TPP1, TPT1, TSG101, TSPAN9, TTLL12, TTR, TUBA4A, TUBB1, TUBB6, TWF1, TXNL1, TXNRD1, UBA1, UBE2K, UBE2L3, UBE2O, UBE2V2, UGGT1, UMPS, UROD, USO1, USP14, USP9X, VAMP7, VAPA, VASP, VBP1, VCL, VCP, VPS29, VPS35, VPS4B, VTA1, VTN, VWF, WARS1, WAS, WBP2, XPNPEP1, YARS1, YWHAB, YWHAZ

Column: RTH2-5-55-s004.xlsx-Supplemental_Table_S2-Unnamed_2
Caption: present in 10 of 10 dogs, with an average sequence coverage of 24.8% (Table **S2**)  Table S2  Click here for additional data file
Genes (953): AARS1, ABAT, ABCE1, ABHD14B, ABI1, ABI2, ABRACL, ACAA1, ACAA2, ACAP1, ACAT1, ACAT2, ACHE, ACLY, ACO1, ACO2, ACOT7, ACOX1, ACSS1, ACSS2, ACTB, ACTBL2, ACTN1, ACTN4, ACTR10, ACTR1A, ACTR2, ACY1, ADA, ADAM10, ADH5, ADK, ADSL, AFM, AGL, AGT, AHCY, AHSA1, AHSG, AK1, AK2, AKR1A1, AKR1B1, AKR1E2, AKT3, ALAD, ALB, ALDH16A1, ALDH6A1, ALDH9A1, ALDOA, ALDOC, AMBP, AMPD2, ANGPT1, ANO6, ANXA11, ANXA2, ANXA5, ANXA6, ANXA7, AP1B1, AP1G1, AP1M1, AP1S1, AP2A1, AP2A2, AP2B1, AP2M1, AP3M1, APEH, APOA1, APOA4, APOH, APRT, AQP1, ARCN1, ARF3, ARF4, ARHGAP1, ARHGAP18, ARHGAP6, ARHGDIA, ARHGDIB, ARHGEF2, ARL6IP5, ARL8B, ARPC1A, ARPC1B, ARPC2, ARPC4, ARPC5, ARRB1, ASAP1, ATG3, ATIC, ATP2A2, ATP2A3, ATP5F1A, ATP5F1B, ATP6V1A, ATP6V1B2, ATP6V1C1, ATP6V1H, B2M, BASP1, BAX, BCL2L1, BCR, BID, BIN1, BIN2, BLMH, BLVRB, BSG, BTK, BZW1, C1QB, C1QBP, C1QC, C4BPA, C5, C8B, CA1, CA2, CAB39, CAB39L, CACYBP, CAD, CALR, CALU, CAMK1, CAND1, CANX, CAP1, CAPG, CAPN1, CAPN5, CAPNS1, CAPZA1, CAPZA2, CARS1, CASP3, CASP6, CAT, CCT2, CCT3, CCT5, CCT6B, CCT8, CD109, CD151, CD226, CD38, CD44, CD5L, CD63, CD84, CD9, CDC37, CDC42, CDC42BPB, CDK5, CDV3, CEP170, CFB, CFI, CFL1, CHID1, CHMP1A, CHMP3, CHMP4B, CIAPIN1, CIB1, CKAP5, CLEC3B, CLIC1, CLIC2, CLIC4, CLINT1, CLTC, CLU, CMPK1, CNDP2, CNN2, CNP, COPA, COPB1, COPE, COPG1, COPG2, COPS2, COPS5, COPS7B, CORO1A, CORO1C, COTL1, CP, CPNE1, CPNE3, CPPED1, CPT2, CRIP2, CRK, CRKL, CRLF3, CRYL1, CS, CSE1L, CSK, CSNK2B, CTSB, CTSC, CTSD, CTSZ, CTTN, CYB5R3, CYCS, CYFIP1, CYRIB, DAAM2, DAPP1, DARS1, DBI, DBNL, DCTN1, DCTN2, DCTN4, DCTN5, DCUN1D1, DCXR, DDB1, DDHD2, DDX1, DDX3X, DDX6, DENR, DGKQ, DHDH, DIAPH1, DIRAS2, DLG3, DLGAP4, DNAJB1, DNAJB11, DNM1L, DNM2, DOK1, DOK2, DOK3, DPP3, DPP7, DRG2, DSC1, DSP, DTD1, DYNC1H1, DYNLL2, ECHS1, ECM1, ECPAS, EEF1B2, EEF1G, EEF2, EFEMP1, EFHD1, EFHD2, EFNB1, EGF, EHBP1L1, EHD1, EHD2, EHD3, EHD4, EIF2S1, EIF2S2, EIF2S3, EIF3A, EIF3B, EIF3D, EIF3E, EIF3F, EIF3G, EIF3H, EIF3I, EIF3K, EIF3L, EIF4A1, EIF4A2, EIF4E, EIF4G1, EIF4H, EIF5, EIF5A, EIF5B, EIF6, ELOC, EMILIN1, EML2, ENDOD1, ENO1, ENOPH1, ENPP5, ENTPD6, EPDR1, EPS15, ERP29, ESAM, ESD, ESYT1, ETF1, ETFA, ETFB, EZR, F11R, F13A1, F13B, F2RL3, F5, FABP3, FAM3C, FARSB, FASN, FBLN1, FDPS, FERMT2, FERMT3, FES, FETUB, FGA, FGB, FGD3, FGF1, FGG, FH, FHL1, FHOD1, FKBP1A, FKBP2, FKBP4, FLII, FLNA, FN1, FN3KRP, FNTA, FRMD4B, FTH1, FUCA1, FYCO1, FYN, G6PD, GABARAPL2, GALK1, GALK2, GALNT2, GAMT, GANAB, GAPDH, GATM, GBA1, GC, GCLM, GDI1, GDI2, GET3, GFUS, GGA1, GGCT, GLA, GLG1, GLO1, GLOD4, GLRX3, GLUD1, GMFG, GMPPB, GMPR, GMPR2, GNAI2, GNAQ, GNAS, GNB1, GNB2, GNB5, GNPDA1, GNPDA2, GNS, GOT1, GOT2, GP1BA, GP1BB, GP6, GP9, GPD2, GPI, GPX3, GRAP2, GRB2, GSK3B, GSN, GSR, GSS, GSTA4, GSTO1, GSTP1, GUCY1A1, GUCY1B1, GUSB, GYG1, GYS1, HADH, HAGH, HARS1, HCLS1, HDHD2, HECTD3, HEXA, HEXB, HINT1, HK1, HNRNPAB, HNRNPF, HNRNPK, HOOK3, HPCAL1, HPRT1, HPSE, HPX, HSD17B10, HSD17B4, HSP90AA1, HSP90AB1, HSP90B1, HSPA4, HSPA4L, HSPA5, HSPA8, HSPA9, HSPD1, HSPH1, HYOU1, IDE, IDH1, IDH2, IDH3A, IL18, IL34, ILK, IMPA1, INPP1, INPP5D, IPO5, IPO7, IQGAP1, IQGAP2, ISYNA1, ITCH, ITGA2, ITGB1, ITGB3, ITIH2, JUP, KALRN, KIF2A, KNG1, KPNA3, KPNA4, KPNB1, KRT1, KRT10, KRT14, KRT16, KRT17, KRT19, KRT2, KRT78, KRT9, LAMTOR3, LANCL1, LAP3, LARS1, LASP1, LCMT1, LCP1, LCP2, LDHB, LGALS1, LIMS1, LMAN2, LOXL3, LPP, LRRFIP2, LTA4H, LTBP1, LY6G6F, LYN, LYZ, M6PR, MACF1, MAN2C1, MAP2K1, MAP2K3, MAPK1, MAPK14, MAPK9, MAPKAPK3, MAPRE1, MARCKS, MATK, MCTS1, MDH1, MDH2, MEMO1, METAP2, MFAP4, MGAT1, MGST3, MICAL1, MMRN1, MMS19, MOB1B, MOB2, MPI, MPST, MS4A14, MSN, MT-CO2, MTAP, MTHFD1, MTM1, MTPN, MTSS1, MVP, MYCT1, MYH9, MYL6, MYL9, MYLK, NACA, NAE1, NANS, NAP1L1, NAP1L4, NAPA, NAPG, NARS1, NBEA, NBEAL2, NCK2, NCKAP1, NHERF1, NHLRC2, NIBAN2, NID1, NME1, NME2, NPC2, NPEPL1, NPEPPS, NRCAM, NRP1, NSFL1C, NT5C2, NUDC, NUTF2, OLA1, OSBPL1A, OSTF1, OXCT1, OXR1, P4HB, PA2G4, PACSIN2, PADI3, PAFAH1B1, PAFAH1B3, PAK2, PARK7, PARVB, PCBP1, PCBP2, PCMT1, PDAP1, PDCD10, PDCD6, PDCD6IP, PDE5A, PDGFB, PDIA3, PDIA4, PDIA5, PDIA6, PDLIM1, PDLIM5, PDLIM7, PDXK, PEBP1, PECAM1, PEPD, PFDN2, PFDN5, PFKL, PFKP, PGAM1, PGD, PGK1, PGLS, PGM1, PGM2, PGM3, PGPEP1, PHPT1, PICALM, PIK3CB, PIK3R1, PIN1, PIN4, PIP4K2A, PIR, PITPNA, PITPNB, PKM, PLA2G7, PLCB3, PLCB4, PLCG2, PLEK, PLEKHO2, PLG, PLOD3, PLS1, PLTP, PLXDC2, PLXNB3, PNP, PPA2, PPBP, PPIA, PPIB, PPIC, PPIH, PPIL1, PPIL3, PPM1B, PPM1F, PPME1, PPP1CA, PPP1CB, PPP1CC, PPP1R12A, PPP1R14A, PPP1R2, PPP2CA, PPP2R1B, PPP2R2A, PPP2R5D, PPP3CA, PPP3R1, PPP6C, PRDX1, PRDX3, PRDX5, PRDX6, PREP, PRKAA1, PRKACA, PRKAG1, PRKAR2A, PRKCA, PRKCB, PRKCD, PRKCSH, PRKG1, PRMT5, PROS1, PRSS57, PSMA1, PSMA2, PSMA3, PSMA6, PSMA7, PSMB1, PSMB2, PSMB3, PSMB4, PSMB6, PSMB7, PSMC1, PSMC2, PSMC3, PSMC5, PSMC6, PSMD1, PSMD10, PSMD11, PSMD12, PSMD13, PSMD14, PSMD2, PSMD3, PSMD5, PSMD7, PSMD9, PSME1, PSME2, PSTPIP1, PTBP1, PTGES3, PTGR1, PTGS1, PTP4A2, PTPN11, PTPN12, PTPN6, PTPRJ, PTS, PURA, PURB, PXK, PYGB, PYGL, RAB10, RAB11B, RAB14, RAB1A, RAB1B, RAB27A, RAB4A, RAB5C, RAB7A, RAC1, RAD23A, RAD23B, RALB, RAN, RANBP1, RAP1B, RAP1GAP2, RAP1GDS1, RAP2A, RASA1, RASA3, RASGRP2, RBKS, RBP4, RDX, RENBP, REXO2, RGS10, RGS18, RGS6, RGS7, RHOA, RILPL2, RNASE4, RNH1, ROCK1, RPN2, RPS21, RPS27A, RPSA, RRAS, RSU1, RTN3, RUVBL1, RUVBL2, RWDD1, SAR1B, SCP2, SCPEP1, SCRN2, SDCBP, SDF4, SEC13, SEC31A, SELENBP1, SELP, SEMA4B, SEPTIN11, SEPTIN6, SEPTIN7, SEPTIN9, SERPINA1, SERPINA4, SERPINC1, SERPIND1, SERPINE1, SERPINE2, SERPINF1, SERPINF2, SERPINH1, SERPINI1, SGTA, SH3BGRL, SH3GLB1, SH3KBP1, SHMT1, SHPK, SIAE, SIRT5, SKAP2, SKIC2, SKP1, SLC16A3, SLC25A3, SLC2A3, SLC44A1, SLC44A2, SLC4A1, SLK, SNAP23, SND1, SNTB2, SNX30, SNX9, SOD1, SOD2, SPR, SPTA1, SPTAN1, SPTB, SPTBN1, SRC, SRGN, ST13, STAT3, STIM1, STIP1, STK24, STK38, STK4, STMN1, STOM, STRAP, STX11, STXBP2, STXBP3, SUCLG1, SUGT1, SYK, SYNCRIP, SYPL1, SYTL4, TAGLN, TAGLN2, TAOK3, TARS1, TBCA, TBCB, TBCD, TBCE, TBXAS1, TCP1, TFG, TGFB1, TGFB1I1, THBS1, THOP1, TIMP1, TIMP2, TIMP3, TIPRL, TJP2, TKT, TMOD3, TNFAIP8, TNIK, TNPO3, TOM1, TOM1L2, TPD52L2, TPI1, TPK1, TPM1, TPM3, TPM4, TPP1, TPT1, TRADD, TSG101, TSPAN9, TTLL12, TTR, TUBA4A, TUBA8, TUBB, TUBB1, TUBB6, TWF1, TXNDC17, TXNDC5, TXNL1, TXNRD1, UBA1, UBE2K, UBE2L3, UBE2N, UBE2O, UBE2V1, UBE2V2, UBR4, UBXN1, UCHL3, UGGT1, UGP2, UMPS, UNC13D, UNC45A, UROD, UROS, USO1, USP14, USP47, USP9X, UXS1, VAMP7, VAPA, VARS1, VASP, VAV1, VAV3, VBP1, VCL, VCP, VDAC2, VPS25, VPS26A, VPS29, VPS35, VPS37C, VPS4B, VTA1, VTN, VWF, WARS1, WAS, WASF2, WBP2, WDR1, WDR44, WIPF1, WNK1, XPNPEP1, XPO1, XYLT2, YARS1, YWHAB, YWHAE, YWHAG, YWHAH, YWHAQ, YWHAZ, ZYX

Column: RTH2-5-55-s005.docx-0-Gene_Symbol
Caption: Table **S3**  Table S3  Click here for additional data file
Genes (110): ACTB, ACTN1, ACTN4, ADA, AHSG, ALB, ALDOA, APOA1, APOB, APP, BIN1, BIN2, C3, CALD1, CALR, CAP1, CAPN1, CFL1, CKB, CLIC1, CORO1B, CSRP1, EHD3, ENO1, F13A1, F2, FERMT3, FGA, FGB, FGG, FLNA, FN1, GAPDH, GDI1, GP1BA, GP5, GSN, HBA1, HBB, HPSE, HSP90AB1, HSP90B1, HSPA5, HSPA8, ILK, ITGA2B, ITGB3, ITIH2, ITIH4, KRT1, KRT10, KRT6A, KRT77, KRT9, LDHA, LIMS1, LTA4H, LTBP1, MMRN1, MSN, MYH9, MYL12A, MYL6, NID1, ORM1, PARVB, PDIA3, PDLIM1, PFN1, PGK1, PKM, PLEK, PLG, PNP, PPBP, PPIA, PPIB, PROS1, PRSS57, PSAP, PYGB, RAP1B, RSU1, SELP, SERPINA1, SERPINA3, SERPINE1, SERPINE2, SERPINI1, SRGN, TAGLN2, TF, TGFB1, THBS1, TIMP1, TIMP2, TKT, TLN1, TPI1, TPM3, TPM4, TUBA4A, TUBB, TUBB1, TUBB4B, VCL, VWF, WDR1, YWHAE, YWHAZ

Column: RTH2-5-55-s008.docx-0-Gene_symbol
Caption: to be triggered either by nonclassical or classical (signal peptide) secretory pathways, respectively (Table **S6**)  Table S6  Click here for additional data file
Genes (111): ABHD14B, ABRACL, ADSL, AK1, ALDH16A1, ALDH6A1, ALDOA, ANXA11, ARF4, ARHGAP1, BAX, BLVRB, CA1, CAPNS1, CASP3, CBR1, CCT3, CD38, CDC42, CFL1, CLIC1, CLSTN1, COPS7B, CORO1A, CORO1B, COTL1, CRK, CRKL, CTSZ, DBNL, DOK3, EIF3K, EIF4A1, EIF4E, EIF4H, EML2, EPDR1, FGF1, GLIPR2, GMPPB, GNAI2, GNAS, HNRNPDL, HPRT1, HSPE1, LDHB, LZIC, MOB1B, MS4A14, MTAP, MYADM, MYCT1, NANS, NHLRC2, NSFL1C, PADI3, PARVB, PCBP2, PDCD6, PDLIM1, PEPD, PFDN2, PFN1, PGLS, PIP4K2A, PITPNA, PLCB3, PPP1R2, PRDX3, PRKAR2A, PRUNE1, PSMA8, PSTPIP1, PTPRJ, PTS, RAB1A, RAB5C, RAC1, RAN, RAP1B, RAP1GDS1, RBKS, RGS10, RGS18, RGS6, RHOA, RILPL2, RPS21, RPS27A, RRAS, SCPEP1, SERPINA3, SERPIND1, SH3BGRL, SIAE, SIRT5, SLC44A1, SNX9, SOD1, ST13, STK24, STMN1, TGFB1, TIMP1, TIMP2, TSG101, TSPAN9, TXNL1, UBE2K, UBE2V2, USP14

Column: RTH2-5-55.nxml--Gene_symbol
Caption: proteins and an additional 11 releasate proteins not previously reported in human platelets (Table **4**)  Novel platelet proteins in the canine thrombin releasate and/or canine platelet secretome (CAPS) relative to human and murine plateletsReleasateCCL14SERPINI1PRSS57IL8; CXCL8PPICCEACAM21PADI3MARCKSSDF4MFAP4PSTPIP1FAM129BCTSZNRCAMEFHD1NRP1ACECTSLNT5C3BIL34GBP1GSTA4GBARGCCSELENBP1FABP3DIRAS2GNB5DDHD2NT5C2LAMTOR3SEMA4BIDUAMATKPGPEP1DHDHFGF1NPEPL1PGM3
Genes (34): A2M, ACTA1, ACTB, ACTG1, ADA, APOA2, APOB, APP, BIN1, CCL14, CKB, CTSA, GP5, HP, ITIH2, ITIH4, KRT1, KRT10, KRT6A, KRT77, KRT9, LTA4H, ORM1, PF4, PF4V1, PRSS57, PSAP, SERPINA1, SERPINI1, SPARC, TMSB4X, TUBB4B, VWF, YWHAE

Column: RTH2-5-55.nxml--Gene
Genes (38): ACE, CCL14, CEACAM21, CTSL, CTSZ, DDHD2, DHDH, DIRAS2, EFHD1, FABP3, FGF1, GBA1, GBP1, GNB5, GSTA4, IDUA, IL34, LAMTOR3, MARCKS, MATK, MFAP4, NIBAN2, NPEPL1, NRCAM, NRP1, NT5C2, NT5C3B, PADI3, PGM3, PGPEP1, PPIC, PRSS57, PSTPIP1, RGCC, SDF4, SELENBP1, SEMA4B, SERPINI1

Column: RTH2-5-55-s007.xlsx-Table_S6-Unnamed_1
Caption: in‐gel method and 264 proteins solely by the in‐solution method (Figure 1 and Table **S5**)  Table S5  Click here for additional data file
Genes (810): AARS1, ABHD14B, ABI1, ABRACL, ACADS, ACAP1, ACHE, ACLY, ACO1, ACO2, ACOT7, ACTBL2, ACTC1, ACTN1, ACTR1A, ACTR2, ADA, ADAM10, ADIPOQ, ADK, ADPGK, ADSL, AFM, AGA, AGT, AHCY, AHSA1, AHSG, AK1, AKR1A1, AKR1B1, AKR1E2, AKT3, ALAD, ALB, ALDH16A1, ALDH2, ALDH6A1, ALDH9A1, ALDOA, ALDOC, AMBP, AMPD2, ANGPT1, ANO6, ANXA11, ANXA5, AP1B1, AP1G1, AP1M1, AP1S1, AP1S2, AP2A1, AP2A2, AP2M1, APOA1, APOA4, APOH, APRT, AQP1, ARCN1, ARF3, ARF4, ARHGAP1, ARHGAP18, ARHGDIA, ARHGDIB, ARPC1B, ARPC2, ARPC4, ARPC5, ARRB1, ARSA, ATG2B, ATG3, ATIC, ATP1A1, ATP6V1A, ATP6V1B2, AZGP1, B2M, B4GALT1, BAX, BID, BIN1, BIN2, BLMH, BLVRB, BROX, BSG, BTK, BZW1, C1QC, C3, C5, C7, C8B, CA1, CA2, CAB39, CAB39L, CACYBP, CAD, CALU, CAMK1, CAND1, CAP1, CAPG, CAPN1, CAPN5, CAPNS1, CAPZA1, CAPZA2, CASP3, CASP6, CBFB, CBR3, CBX3, CCL23, CCN1, CCT2, CCT3, CCT6B, CCT8, CD109, CD226, CD38, CD40LG, CD44, CD47, CD5L, CD63, CD84, CD9, CDC37, CDC42, CDK5, CFB, CFD, CFI, CFL1, CHI3L1, CHMP1A, CHMP3, CHMP4B, CHMP6, CKAP5, CLASP1, CLEC3B, CLIC1, CLINT1, CLU, CMPK1, CNDP2, CNN2, CNP, COPA, COPB2, COPG1, COPG2, COPS2, COPS5, COPS7B, COPS8, CORO1A, CORO1C, COTL1, CP, CPNE1, CPNE3, CPPED1, CRK, CRKL, CRLF3, CSE1L, CSK, CSNK2B, CTDSPL, CTSA, CTSB, CTSC, CTSD, CTSZ, CYB5R3, CYBRD1, CYFIP1, DAPP1, DARS1, DBI, DBNL, DCTN2, DCTN3, DCTN4, DCTN5, DCUN1D1, DCXR, DDHD2, DDX1, DDX3X, DLG3, DLGAP4, DNASE1L1, DNM2, DOK2, DOK3, DPP3, DPP7, DSTN, DTD1, DYNC1H1, DYNLL2, DYNLT3, ECHS1, ECM1, ECPAS, EDF1, EEF1B2, EEF1G, EFEMP1, EFHD1, EFHD2, EFNB1, EGF, EHBP1L1, EHD1, EHD2, EHD3, EHD4, EIF2S1, EIF2S2, EIF2S3, EIF3A, EIF3B, EIF3D, EIF3E, EIF3I, EIF3K, EIF4A1, EIF4A2, EIF4E, EIF4G1, EIF4H, EIF5, EIF5A, EIF5B, EIF6, EMILIN1, EML2, ENO1, ENOPH1, ENPP5, ENTPD6, EPDR1, ERP44, ESAM, ESD, ESYT1, ETF1, ETFB, EZR, F11R, F13A1, F13B, F2RL3, F5, FABP3, FABP5, FAM3C, FARSB, FASN, FBLN1, FBLN2, FBLN5, FERMT2, FERMT3, FES, FETUB, FGA, FGB, FGD3, FGF1, FGG, FGR, FHIT, FHL1, FHOD1, FKBP1A, FKBP2, FKBP4, FLII, FLNA, FN1, FN3K, FN3KRP, FRMD4B, FSCN1, FTH1, FUCA1, GAA, GABARAP, GABARAPL2, GALK2, GALNT2, GAMT, GANAB, GAPDH, GBA1, GC, GCLM, GDI1, GDI2, GET3, GFUS, GGCT, GLA, GLB1L, GLG1, GLO1, GLRX, GLRX3, GLUD1, GMFG, GMPPB, GMPR, GMPR2, GNA11, GNA13, GNAI2, GNAQ, GNAS, GNAZ, GNB1, GNB2, GNB5, GNPDA1, GNPDA2, GNS, GOT1, GOT2, GP1BA, GP1BB, GP6, GP9, GPI, GPX1, GPX3, GRAP2, GRB2, GSN, GSR, GSS, GSTA4, GSTP1, GUCY1A1, GUCY1B1, GUK1, GUSB, GYG1, GYPA, GYPC, HABP2, HAGH, HARS1, HCLS1, HDDC3, HEXA, HEXB, HINT1, HNRNPA2B1, HNRNPAB, HNRNPK, HOOK3, HPCAL1, HPRT1, HPSE, HPX, HSD17B10, HSPA4, HSPA8, HSPD1, IDH1, IGF2, IGFBP4, IL18, IL34, ILK, IMPA1, INPP1, INPP5D, IPO5, IPO7, ITCH, ITGA2B, ITGAV, ITGB1, ITGB3, ITIH2, ITIH4, JUP, KALRN, KIF2A, KLKB1, KNG1, KPNA4, KPNB1, KRT10, LAMTOR3, LANCL1, LAP3, LCP1, LCP2, LDHB, LGALS1, LIMS1, LMAN2, LOXL3, LPP, LRG1, LTA4H, LTBP1, LXN, LY6G6C, LY6G6F, LYN, LYZ, MAN2B1, MAP2K1, MAP2K3, MAPK1, MAPK14, MAPK9, MAPKAPK3, MAPRE1, MAPRE2, MARCKS, MASP2, MAT2A, MCTS1, MDH1, MEMO1, METAP2, METRNL, MFAP4, MGAT1, MICAL1, MLEC, MMRN1, MMS19, MOB1B, MOB2, MS4A14, MSN, MTAP, MTM1, MTPN, MTSS1, MVP, MYCT1, MYL9, MYLK, NACA, NAGA, NANS, NAP1L1, NAP1L4, NAPA, NARS1, NBEA, NBEAL2, NCK2, NCKAP1, NHERF1, NHLRC2, NIBAN2, NID1, NME1, NME2, NMNAT3, NMRAL1, NPC2, NPEPPS, NQO1, NRCAM, NRP1, NSFL1C, NUDC, NUDT2, NUTF2, OLA1, OSTF1, OXR1, PA2G4, PADI3, PAFAH1B1, PAIP1, PAM, PARVB, PCBP1, PCBP2, PCMT1, PDAP1, PDCD10, PDCD6, PDCD6IP, PDE5A, PDGFB, PDIA6, PDLIM1, PDLIM5, PEBP1, PECAM1, PEPD, PFDN2, PFDN5, PFKP, PGAM1, PGD, PGK1, PGLS, PGPEP1, PHPT1, PICALM, PIK3CB, PIN4, PIP4K2A, PIP4K2B, PIR, PITPNA, PKM, PLA2G7, PLAUR, PLCB3, PLCG2, PLEK, PLG, PLOD3, PLP2, PLTP, PLXDC2, PLXNB3, PNP, POGLUT1, PPBP, PPIA, PPIB, PPIC, PPIH, PPIL1, PPIL3, PPM1F, PPME1, PPP1CB, PPP1CC, PPP1R11, PPP1R2, PPP2CA, PPP2R2A, PPP3CA, PPP5C, PPP6C, PPT1, PRDX1, PRDX3, PRDX5, PRKAA1, PRKACA, PRKAG1, PRKAR2A, PRKAR2B, PRKCA, PRKCB, PRKG1, PROS1, PRSS57, PSMA1, PSMA2, PSMA6, PSMA7, PSMB1, PSMB3, PSMB4, PSMB6, PSMC3, PSMC5, PSMC6, PSMD1, PSMD10, PSMD11, PSMD13, PSMD14, PSMD2, PSMD3, PSMD5, PSMD7, PSME1, PSME2, PSTPIP1, PTBP1, PTGES3, PTGR1, PTP4A1, PTPN12, PTPN6, PTPRJ, PTS, PURA, PURB, PXK, PYGB, PYGL, RAB10, RAB11A, RAB11B, RAB13, RAB14, RAB1A, RAB1B, RAB27A, RAB2A, RAB4A, RAB5C, RAB7A, RAB8A, RAC1, RALB, RAN, RANBP1, RAP1B, RAP1GAP2, RAP1GDS1, RAP2A, RAP2B, RASGRP2, RBKS, RBP4, RENBP, RGS10, RGS18, RGS6, RGS7, RHOA, RILPL2, RNASE4, RNH1, RPS21, RPS27A, RRAGB, RRAS, RSU1, RTN4, RUVBL1, RUVBL2, SCAMP2, SCP2, SCPEP1, SDCBP, SDF4, SEC31A, SELENBP1, SELP, SEMA4B, SEPTIN11, SEPTIN6, SEPTIN7, SEPTIN9, SERPINA1, SERPINA4, SERPINC1, SERPIND1, SERPINE1, SERPINE2, SERPINF1, SERPINF2, SERPINI1, SGTA, SH3BGRL, SH3GLB1, SHMT1, SIAE, SIRT5, SKAP2, SKIC8, SLC16A3, SLC16A7, SLC2A3, SLC44A1, SLC44A2, SLC4A1, SND1, SNF8, SNX9, SOD1, SOD2, SORD, SPR, SPTB, SPTLC1, SRC, SRGN, SRI, SSC5D, ST13, STAT3, STIP1, STK24, STK38, STK4, STMN1, STOM, STRAP, STX11, STX4, STXBP2, STXBP3, SUGT1, SYK, SYNCRIP, SYTL4, TAGLN, TAGLN2, TAOK3, TAPBP, TBCB, TBCE, TCN2, TFG, TFPI, TGFB1, THBS1, THBS4, THOP1, TIMP1, TIMP2, TIMP3, TJP2, TKT, TMEM9B, TMOD3, TMT1A, TNFAIP8, TNIK, TOM1, TOM1L2, TPI1, TPK1, TPP1, TPT1, TRAPPC3, TSG101, TSPAN9, TTLL12, TTR, TUBA4A, TUBA8, TUBB, TUBB1, TUBB3, TUBB6, TWF1, TXNDC5, TXNL1, TXNRD1, UBA1, UBE2D2, UBE2K, UBE2L3, UBE2M, UBE2N, UBE2O, UBE2V1, UBE2V2, UBR4, UCHL3, UGGT1, UGP2, UMPS, UNC13D, UROD, UROS, USO1, USP14, USP9X, UXS1, VAMP7, VAPA, VASP, VBP1, VCL, VCP, VPS25, VPS26A, VPS28, VPS29, VPS35, VPS4B, VTA1, VTN, VWF, WARS1, WAS, WBP2, WDR1, WDR13, XG, XPNPEP1, XYLT2, YARS1, YWHAB, YWHAE, YWHAZ
